Paper: PMC5354921
Source: Rummagene, which extracts columns of genes from supplementary tables. Genes are given as human symbols even where the study used another organism, and not in the table's order.

Column: oncotarget-08-5439-s003.csv--UCSC_RefGene_Name
Caption: shows an ordered heatmap of the training samples for the 600 selected CpG features (**Supplemental Table 2**)
Genes (202): ABCA8 ACTR3 ADGRF5 AEBP1 ALCAM ALX4 ANAPC16 ANGPT1 ANP32A ANXA4 AQP6 ARHGAP22 ARHGEF16 ARPC1B BAHCC1 BCAN BRSK1 BST2 BTG2 C1orf54 CACNA2D4 CAVIN3 CCL5 CCR4 CDH22 CDK2AP1 CECR2 CGNL1 CHCHD3 CLDN1 CNTN6 COL23A1 COL4A1 COL4A2 CPNE5 CRADD CRISPLD2 CRYL1 CYP1A2 DAPK2 DCLK1 DENND11 DIP2C DIXDC1 DOCK10 DOCK4 DRC10 DUSP5 ELL2 EPB41L1 EPB41L4A EPOR ESRP2 EXD2 FARP1 FARS2 FBN1 FMN1 FMNL2 FNIP2 FOXN3 GALNT9 GNAI2 GPANK1 GPAT4 GRHL2 GRID2 HDAC4 HIP1 HOXB3 HOXB7 HPD IDH2 IFT140 IGFBP1 IL1R1 INAVA INPP5J IQCH IRF6 ITGB5 ITGB6 ITPKB JAKMIP3 KRT7 L3MBTL2 LAMB4 LARGE2 LASP1 LDB1 LHFPL7 LNX1 LPCAT1 LRMDA MAL2 MEAF6 METRNL MICAL2 MOB3A MRPS9 MTA1 MUC12 MUC20 MYO1E MYO1G NANOS1 NEBL NLRC5 NNMT NOL3 NPY NRIP2 NUMA1 NXPH2 ODAM ODAPH PABPC4L PACS1 PARVB PCYOX1 PCYT1A PDS5B PELP1 PHGDH PLAAT4 PLCL1 PLEKHA6 PLEKHG7 PODXL2 POLR1D PPM1H PRDM6 PRORP PTMS RAB40C RAB8B RALGDS RAP2A RASSF4 RFC3 RGS14 RNASE7 RNF220 RPH3AL RTN4RL1 RYR3 SCD5 SDR16C5 SERGEF SHB SIPA1L1 SKI SLC22A2 SLC22A4 SLC41A1 SLC45A4 SLC8A1 SLC9A3 SLC9A9 SMCO4 SOX9 SPATA16 STC2 SUSD6 SYT9 TBC1D8 TBCD TENM4 TFAP2A TFCP2L1 THRSP THSD4 TMED10 TMEM127 TMEM174 TMPRSS11F TNR TNRC6A TPST1 TSPAN5 TSPAN8 TTC12 TWIST1 UPF1 UPK1B USP3 USP36 UST VAMP8 VIM WDR64 WDR88 WIPF3 WIPI1 XKR4 ZBTB38 ZBTB46 ZCCHC14 ZFAND3 ZFYVE21 ZNF423 ZNF609

Column: oncotarget-08-5439-s004.xlsx-Suppl_Table_3_Lasso_Model_Feat-UCSC_RefGene_Name
Caption: 10 for chromophobe RCC, with each model only selecting features from the subgroup-specific list (**Supplemental Table 3**)
Genes (25): ACTR3 ARHGEF16 CNTN6 COL23A1 COL4A2 CYP1A2 DIP2C DUSP5 FMN1 GRHL2 IRF6 ITPKB LDB1 MTA1 NLRC5 PABPC4L PLCL1 PLEKHA6 RAB8B SERGEF SLC22A4 SOX9 TMED10 VAMP8 WIPF3
